Paper: PMC6563723
Source: Rummagene, which extracts columns of genes from supplementary tables. Genes are given as human symbols even where the study used another organism, and not in the table's order.

Column: Data_Sheet_1.docx-1-Chemokine_cytokine
Caption: Dr. David Fairlie. The flow cytometry antibodies used in this study are listed in **Supplementary Table S1**  Click here for additional data file
Genes (32): CCL1 CCL11 CCL13 CCL15 CCL17 CCL19 CCL2 CCL20 CCL21 CCL22 CCL23 CCL24 CCL25 CCL26 CCL27 CCL3 CCL7 CCL8 CX3CL1 CXCL1 CXCL10 CXCL11 CXCL12 CXCL13 CXCL16 CXCL2 CXCL6 CXCL8 CXCL9 IL10 IL6 MIF
